Gene lists read by software from the paper's tables and supplementary files (Rummagene). Names were converted to human gene symbols, whatever the organism studied; row order is not kept.

Genes (23): STAT1 NOS3 MAPK8 CASP3 SERPINE1 HSP90AA1 TLR4 MMP2 MAPK1 ALB ESR1 JAK2 EGFR SRC AKT1 STAT3 MMP9 ACE PTGS2 ICAM1 IGF1 BCL2 NFKB1
Column: 41598_2025_Article_97374.nxml-Table_2-Name

Paper: PMC12003768
